Paper: PMC11925193
Gene lists read by software from the paper's tables and supplementary files (Rummagene). Names were converted to human gene symbols, whatever the organism studied; row order is not kept.

Column: mmc2.pdf-34-case_Gene
Genes (27): ACAT1 AMIGO2 ATM CCIN CDH3 CEP250 CFTR DHODH ESRRA FANCM FBN2 GRIP1 HOXA11 KRAS MED13 MED22 MNX1 NR2C1 NSMF PRKD1 RIPK2 RORC ROS1 SFRP2 SMAD3 TBX10 TRERF1

Column: mmc2.pdf-36-AXIN2
Genes (44): ATF3 ATR BBS10 BCL9L BTRC CACNG4 CAMK1 CD36 CDH4 CYP21A2 CYP3A4 ENPP2 EP300 GCK HOXA9 HSPA5 IL6ST INHA IRS1 ITGA11 MACF1 MTSS1 NCOR2 NIBAN1 NR1H4 PNRC1 POLM SCUBE2 SETX SIK2 SMAD6 SRCAP SRD5A2 SSUH2 STAR TBX10 TCF7L2 TJP1 TNC TRIM47 TRPM4 VDR ZEB2 ZP4

Column: mmc2.pdf-37-NAV1
Genes (12): BCL9L BLM CDH3 CDH7 DENND1A FGFR2 FOXO3 LMNA MCM9 PPARA SALL4 SOX30
